Paper: PMC6438570 (part 3 of 3)
Source: Rummagene, which extracts columns of genes from supplementary tables. Genes are given as human symbols even where the study used another organism, and not in the table's order.

Column: pone.0214198.s002.xls-G3_Red_vs_Control-Unnamed_13
Caption: **S2 Table**  List of significantly differentially expressed transcripts in the ASD group and in each subgroup compared to the unaffected control group.(XLS)  Click here for additional data file
Genes (1476): AARSD1 AASDHPPT ABHD5 ABI2 ABL1 ABLIM1 ABTB1 ACACA ACACB ACADSB ACAP2 ACAP3 ACIN1 ACOT12 ACOX1 ACSL4 ACSM2A ACTG2 ADAM15 ADCY1 ADD3 ADHFE1 ADNP2 ADO ADORA2A AFF4 AFG2B AGFG1 AGPAT1 AHSA1 AIMP1 AKAP13 AKAP14 AKIRIN2 ALDH1B1 ALG11 ALG13 ALG14 ALG3 ALG5 ALKBH5 ALMS1 ALOX5 ALPK1 ALS2CL AMD1 AMZ2 ANAPC15 ANGEL1 ANGEL2 ANKRD28 ANKRD39 ANKS6 ANO6 ANP32E ANXA2R AOAH AP1B1 AP2S1 AP4S1 APBB1 APBB3 API5 APOA1 APOLD1 APPBP2 APPL1 ARAP3 ARF3 ARFGEF1 ARG1 ARHGAP30 ARHGDIA ARID4B ARL5B ARL6IP6 ARMC8 ARMCX3 ARPC1A ARRDC3 ASB1 ASB8 ASPHD2 ASS1 ASXL1 ATAD2 ATF5 ATF6 ATF7IP2 ATG12 ATP1B3 ATP2C1 ATP5F1B ATP5F1C ATP5IF1 ATP5MC2 ATP5MC3 ATP5PO ATP6V0A1 ATP6V1A ATP7B ATP9A AZI2 AZU1 B3GALT6 B3GLCT B4GALT5 BACE1 BAG5 BAK1 BAZ1B BAZ2B BBOF1 BBS2 BBX BCAP29 BCAT1 BCL10 BCL11A BCLAF1 BDH1 BDH2 BHLHE40 BID BIRC2 BLOC1S1 BLVRA BLVRB BLZF1 BPGM BRCA2 BRD2 BRI3 BRK1 BRMS1 BROX BSDC1 BSPRY BTBD2 BTBD7 BTF3L4 BTG1 BZW1 C11orf68 C11orf71 C12orf60 C14orf132 C1D C1GALT1C1 C1orf50 C1orf52 C1orf56 C5 C6orf120 CACNA2D2 CACNA2D3 CACTIN CAD CALCOCO1 CAMK2D CAMKMT CAMLG CAMSAP1 CAMSAP2 CAMTA1 CAND1 CANX CAPNS1 CAPRIN1 CAPZB CARNMT1 CASP7 CAT CCDC167 CCDC24 CCDC47 CCDC50 CCDC86 CCDC88A CCDC93 CCL7 CCM2 CCNA2 CCNC CCNJ CCNL1 CCNY CCT4 CCT6A CD109 CD28 CD38 CD40 CD69 CD83 CDC123 CDC25B CDC42 CDC42EP3 CDH3 CDIPT CDK5R2 CDKL5 CEACAM19 CELF5 CENATAC CENPC CENPE CENPN CENPW CEP43 CEP68 CEPT1 CERS2 CERS6 CHCHD1 CHD2 CHD4 CHD7 CHD9 CHKA CHKB CHMP6 CHTOP CIAO2A CIB2 CIBAR1 CIBAR2 CIP2A CISD1 CKAP2L CKLF CLDN10 CLIP3 CLK4 CLN8 CLNS1A CLOCK CLP1 CMC2 CNIH1 CNNM1 CNNM4 CNOT2 CNOT3 CNRIP1 CNST CNTNAP2 COA1 COASY COMMD10 COMMD5 COPB2 COPS2 COPZ2 COQ8A COX11 COX14 COX19 COX20 COX6A1 COX6B1 COX7B COX7B2 CPNE1 CRABP1 CRBN CREB3L2 CREBBP CREBZF CRELD1 CREM CRLS1 CRY1 CSAD CSF3 CSNK1A1 CSNK2B CSPG5 CSRNP2 CSTF2 CSTF3 CTBP1 CTBS CTDP1 CTDSP2 CTF1 CTSC CUL1 CUTC CWC15 CYB561A3 CYB5D1 CYB5R4 CYBB CYBRD1 CYP1B1 CYP2J2 CYP3A4 CYP4F3 CYRIB CYTH3 CYTIP DAPK1 DAZAP2 DCAF16 DCAF5 DCAF7 DCAKD DCBLD2 DCP1A DCT DCTD DCTN6 DCUN1D1 DCUN1D3 DDA1 DDAH2 DDT DDX1 DDX17 DDX19A DDX19B DDX28 DECR1 DENND11 DERA DEXI DHX38 DLG1 DLGAP4 DLGAP5 DMAC1 DNAJB12 DNAJC24 DNAJC3 DNAJC30 DNHD1 DNTTIP2 DOCK4 DOHH DOK4 DOK7 DOP1A DPEP2 DPM1 DPP7 DPYD DRAM2 DRC4 DRC5 DSE DSG2 DST DSTYK DTNBP1 DTX1 DUSP11 DUSP18 DUSP5 DVL3 DYNLT1 DZIP3 EBF1 ECE2 ECHDC2 ECM2 ECSCR EDN1 EEA1 EEF1E1 EEIG1 EGLN2 EGR3 EHMT1 EIF2AK2 EIF2S1 EIF3B EIF5 EIF5A EIF5A2 ELAC1 ELAC2 ELK3 ELOA ELOB ELP4 EMC3 ENAH ENO2 ENOPH1 EP300 EPC1 EPG5 EPHB2 EPPIN EPS15L1 EPS8L2 ERCC3 ERF ERFE ERGIC1 ERGIC2 ERO1A ERO1B ERP44 ERRFI1 ESF1 ESYT2 ETFA ETNK1 EVA1C EVL F2RL1 F8A1 FABP1 FAF2 FAH FAM110B FAM117A FAM133B FAM13B FAM162A FAM177A1 FAM20B FAM216A FAM221A FAM91A1 FAXDC2 FBXL12 FBXO28 FBXO3 FBXO34 FCGBP FCGR2B FCGRT FCMR FCN3 FGA FGFR1OP2 FIBP FIG4 FKBP14 FMNL2 FMNL3 FN1 FNBP4 FNDC3B FNIP1 FNTA FOXJ2 FOXK1 FOXK2 FOXO3 FST FUS FYRD1 G3BP1 GABARAP GABBR2 GABPA GABRB1 GAL GANC GAS2L3 GAS6 GATAD1 GATAD2B GATD3 GBP2 GCA GCSH GDAP2 GDE1 GDF15 GDPD5 GET3 GET4 GFER GGCT GGCX GGN GIGYF1 GINS3 GLI3 GLIPR1 GLIPR2 GLOD4 GLRX GLS GLTP GLUD1 GM2A GMEB2 GNAI1 GNAS GNE GNG2 GNPDA1 GOLGA2 GORAB GOSR1 GOSR2 GP2 GPAA1 GPALPP1 GPLD1 GPR137 GPRASP1 GPX4 GRAMD1B GRIA2 GRIK2 GSK3B GSR GTF2A1 GTF2A2 GTF2B GTF2E2 GTF2H1 GTF3C4 GTPBP2 GUK1 GYPB H1-0 HACD3 HAPSTR1 HBEGF HDAC9 HEBP1 HERC3 HGH1 HIC1 HINFP HIP1 HLA-DPA1 HLA-DQB1 HLA-G HMGA1 HMGCL HMGN2 HMGXB4 HMOX2 HMX1 HNRNPA3 HNRNPD HNRNPH3 HNRNPR HNRNPU HOOK3 HOXD11 HPS4 HRK HSBP1 HSD17B8 HSP90B1 HSPA14 HSPA4 HSPA8 HSPB7 HTR2B ICE1 IDH2 IDH3A IDS IER3IP1 IER5 IFI30 IFI6 IFT88 IGF2BP1 IGFBP2 IGFBP5 IGFBPL1 IGLL1 IL15 IL1R1 ILF3 ING3 INHBA INIP INO80 IP6K1 IPO11 IPO9 IQCN IQGAP2 IREB2 IRF2 IRF2BP2 IRX5 ISCA1 ISCA2 ISG15 ITCH ITFG1 ITGA2 ITGA7 ITGAM ITIH3 ITSN2 JAG2 JAK1 JAM3 JCAD JDP2 JKAMP JPT1 KANK1 KAT8 KBTBD2 KCNC4 KCNN4 KCTD20 KCTD21 KCTD4 KCTD5 KDELR3 KDM6A KHDC4 KIAA0930 KIAA1549L KIF13B KIF1A KIF2A KIF9 KIFC3 KIN KLB KLF12 KLF6 KLHL14 KLHL24 KLHL42 KLHL5 KLHL6 KLRC2 KLRK1 KPNA2 KPNA4 KPNA5 KPNB1 KRR1 KRT18 KRTCAP2 KTN1 KYNU L3HYPDH LAMP5 LARP1 LCOR LCP1 LDHA LETMD1 LGALS14 LGALS3 LGTN LHPP LIAS LIPG LMBRD1 LMCD1 LNX1 LOC389831 LOC728392 LPL LRIF1 LRP11 LRP2 LRP5 LRP6 LRRC36 LRRC40 LRRC49 LRRC71 LSM3 LTC4S LTV1 LUC7L3 LXN LYPD6 M6PR MAD1L1 MAFG MAGEF1 MAN1A1 MAN1B1 MAOA MAP2K3 MAP2K6 MAP3K2 MAP3K20 MAP4K5 MAPK6 MAPKAP1 MAPT MARK1 MASP2 MAT2B MAX MBIP MBNL1 MBNL3 MBP MCFD2 MCM8 MCRS1 MCU MCUB MCUR1 MECP2 MED12 MED13 MED27 MED4 MEDAG MEF2C MEIS2 MEX3A MFAP3 MFAP3L MGAT3 MIB2 MICU2 MICU3 MIDEAS MIER1 MKNK1 MLLT10 MLLT6 MLX MMAA MMADHC MMP15 MMP9 MMS19 MNAT1 MOBP MPC2 MPLKIP MPZL1 MRC2 MRPL12 MRPL13 MRPL14 MRPL2 MRPL21 MRPL27 MRPL30 MRPL42 MRPL45 MRPL46 MRPL54 MRPS10 MRPS11 MRPS18C MRPS21 MRPS28 MRS2 MSL1 MST1 MTA1 MTAP MTF1 MTFR1L MTMR10 MTMR12 MTMR2 MTOR MTX2 MUC5AC MUTYH MXD1 MYCN MYD88 MYL1 MYL4 MYL6 MYOG NAA25 NACA NAIP NASP NBPF10 NCAPH NCF4 NCOA3 NDRG2 NDRG3 NDUFAB1 NDUFAF7 NDUFB4 NECTIN3 NEK9 NET1 NETO2 NFAT5 NFATC1 NFATC4 NFIL3 NFYA NHLRC2 NIBAN1 NID1 NIFK NIPAL1 NIPSNAP3A NKG7 NME3 NMT1 NOL12 NOL4L NOM1 NPC1L1 NPEPL1 NPFF NPTN NR1D1 NR2F2 NR4A3 NRAP NRDE2 NSF NSL1 NSMAF NSUN4 NT5C3A NTRK2 NUDC NUDCD3 NUDT1 NUDT11 NUDT13 NUFIP1 NUFIP2 NUP210 NUP62 NUP98 ODR4 OGN OGT OMG OPHN1 OPRK1 OSBP OSGIN2 OSTF1 PAFAH1B1 PAICS PAK4 PAPOLA PAPPA PARL PATJ PCBP2 PCDH8 PCF11 PCGF5 PDCD6 PDCD6IP PDCL PDE4B PDE4DIP PDE6D PDE6G PDIA3 PDLIM5 PDP1 PDPK1 PDS5A PDXK PDZD11 PDZD8 PEBP1 PER1 PER3 PEX5 PFDN6 PFKFB2 PGF PGGT1B PGLS PGRMC1 PHF13 PHF20L1 PHF3 PHLPP2 PHYKPL PIANP PIAS1 PICALM PIGG PIK3R2 PIM1 PIN1 PIP5K1A PITHD1 PKNOX1 PKNOX2 PLAGL2 PLCG1 PLIN5 PLK4 PLN PLPP3 PLXNA3 PML PMPCA PNO1 PNPT1 POGLUT1 POGLUT3 POGZ POLI POLR1A POLR1F POMP POPDC3 POR POU2F2 PPAN PPIA PPIF PPM1E PPOX PPP1R10 PPP1R12B PPP1R2 PPP1R3A PPP1R3E PPP1R9B PPP2CA PPP2R3C PPP2R5C PPP4R2 PPP6R1 PPP6R2 PPP6R3 PPT1 PREP PRKAA1 PRKAR2B PRKCG PRKCSH PRKD3 PRMT1 PRORP PROSER2 PRP4K PRPF31 PRR13 PRR3 PRRC1 PRRT2 PRSS23 PRXL2A PSEN2 PSIP1 PSMA1 PSMA2 PSMA5 PSMB2 PSMB9 PSMC2 PSMC3 PSMC4 PSMC5 PSMD12 PSMD3 PSME2 PSME3IP1 PTCD3 PTCH1 PTGDS PTGR1 PTGR3 PTK2 PTP4A1 PTPA PTPN1 PTPN2 PTPN3 PTPRB PTPRC PUDP PWP1 QKI RAB11FIP2 RAB11FIP3 RAB18 RAB1A RAB25 RAB27A RAB40B RAB4A RAB5IF RABGEF1 RABIF RAD51C RAF1 RALBP1 RALGAPA1 RALGPS2 RANBP6 RAPGEF2 RARS2 RASGRP1 RASSF8 RBBP6 RBM17 RBM33 RBM6 RBP3 RCCD1 RCOR1 RDH11 RERE RETREG2 REV3L REX1BD RFK RFX7 RFXAP RGPD2 RGPD5 RHNO1 RHOBTB2 RIGI RIOK1 RIOX2 RIPOR3 RIT1 RMDN1 RMND5B RNF111 RNF114 RNF135 RNF141 RNF145 RNF146 RNF20 RNF213 RNF6 ROBO1 ROM1 RP9 RPAIN RPIA RPL10A RPL13 RPL22 RPL31 RPL7L1 RPP30 RPS12 RPS19 RPS21 RPS23 RPS24 RPS25 RPS6 RSRC2 RSU1 RTCB RTF2 RTL8C RUFY2 RUMY2 RUNX1T1 RUNX2 RXRA SAFB2 SAR1A SARM1 SCCPDH SDAD1 SDC3 SEC13 SEC22C SEC24A SEC24B SECISBP2 SELENOK SEMA4D SEMA4G SEPHS1 SERINC1 SERINC3 SERPINA3 SERPINB8 SERPINB9 SERPINC1 SERPINE2 SERPINH1 SET SF3B2 SFPQ SGMS1 SGO2 SH3D19 SH3GLB1 SH3RF1 SHB SHCBP1L SHROOM1 SIPA1 SLC16A4 SLC1A4 SLC23A2 SLC25A21 SLC25A26 SLC25A36 SLC25A40 SLC25A46 SLC25A51 SLC25A6 SLC26A5 SLC30A9 SLC35A3 SLC35B2 SLC35E2B SLC35G2 SLC36A1 SLC38A2 SLC46A1 SLC47A1 SLC6A13 SLC71A1 SLC71A2 SLCO4A1 SLF2 SLITRK2 SLITRK3 SMAD7 SMARCE1 SMC1A SMC3 SMC5 SMG7 SMG9 SMOC2 SMOX SMU1 SNAPC2 SNIP1 SNRPD1 SNRPD3 SNX1 SNX10 SNX12 SNX3 SNX5 SOCS3 SORBS2 SOX12 SOX4 SP3 SPAG9 SPART SPATA33 SPHK1 SPHK2 SPIN1 SPON1 SPRED2 SPRY4 SPSB3 SPTLC1 SPTLC2 SQOR SREK1IP1 SRGAP2C SRP19 SRP9 SRR SRRT SRSF10 SRSF11 SRSF4 SRSF5 SSBP3 ST3GAL6 STAM2 STAT5B STC2 STK17A STK24 STK4 STN1 STRBP STRC STT3B SUCLG1 SUMO1 SUPT6H SUPV3L1 SV2B SVBP SYAP1 SYNCRIP SYNE1 SYNE2 SYNGR1 SYPL1 SYTL3 TAF10 TAF11 TAF1B TAF1D TAMM41 TASOR TATDN3 TBC1D10B TBC1D17 TBXT TCEAL9 TCP11L1 TEAD4 TENT5A TERF1 TES TEX10 TEX264 TFDP2 TGFBI TGIF2 THAP9 THEM4 THOC2 THOC3 THRAP3 TICAM2 TIMM10B TIMM9 TIMP2 TIRAP TK2 TLR4 TLX1 TM9SF2 TM9SF4 TMCC1 TMED4 TMED5 TMED8 TMEM108 TMEM139 TMEM158 TMEM165 TMEM167B TMEM168 TMEM18 TMEM184B TMEM205 TMEM245 TMEM248 TMEM254 TMEM259 TMEM38A TMEM42 TMEM50B TMEM59 TMEM9B TNFAIP3 TNFRSF25 TNFSF10 TNNI3 TNPO1 TOLLIP TOMM40 TOR1AIP1 TOR1AIP2 TOX TP53BP2 TPMT TPP1 TPR TPST1 TRA2A TRA2B TRAF6 TRAFD1 TRAM1 TRAPPC2L TRDMT1 TRDN TRIB1 TRIM13 TRIM27 TRIM31 TRIM33 TRIM34 TRIM4 TRIM69 TRIO TRIP4 TRIP6 TRIT1 TRPC6 TRPM4 TRUB1 TSC22D1 TSLIG1 TSPAN12 TSPAN31 TSPO TSPOAP1 TSR2 TSSK4 TST TTC17 TTC28 TUBA1A TUBA4A TUBB2B TXLNA TXNDC9 TYW5 U2AF1 UBA3 UBAP1 UBD UBE2A UBE2D2 UBE2G1 UBE2K UBOX5 UBR1 UBXN2A UBXN7 UGGT2 UGT8 ULK3 UNC50 UPF1 UPF3A UPP2 UPRT UQCR10 UQCR11 UQCRFS1 URGCP URM1 UROD USF3 USP15 USP21 USP22 USP25 USP34 USP36 USP38 USP4 USP42 USP47 USP5 USP6NL USP7 USP8 USP9X UTP15 UTP3 UXT VAMP2 VAPA VIRMA VKORC1L1 VMP1 VOPP1 VPS26A VPS35 VPS4A VPS52 VSTM4 VTA1 VTN WBP11 WBP1L WBP2 WDR1 WDR26 WDR3 WDR33 WDR37 WDR43 WDR64 WDR72 WDR73 WHR1 WIPF2 WIPI2 WTAP WWC3 WWP1 XG XPC XPNPEP1 XPNPEP3 XPO7 XPR1 XRCC1 XRCC5 XRN2 YBEY YJU2 YLPM1 YME1L1 YTHDF2 YY1 ZBTB10 ZBTB11 ZBTB4 ZBTB44 ZC3H14 ZC3H7A ZC3HAV1 ZCCHC17 ZCCHC4 ZDHHC16 ZDHHC17 ZDHHC4 ZDHHC6 ZEB1 ZFAND6 ZKSCAN1 ZKSCAN5 ZMYM6 ZMYND8 ZNF106 ZNF124 ZNF146 ZNF189 ZNF197 ZNF202 ZNF217 ZNF219 ZNF23 ZNF232 ZNF25 ZNF250 ZNF251 ZNF254 ZNF280B ZNF287 ZNF337 ZNF354A ZNF407 ZNF433 ZNF451 ZNF468 ZNF471 ZNF507 ZNF512 ZNF513 ZNF516 ZNF532 ZNF557 ZNF566 ZNF585A ZNF609 ZNF616 ZNF639 ZNF644 ZNF652 ZNF672 ZNF691 ZNF711 ZNF721 ZNF740 ZNF764 ZNF775 ZNF785 ZNFX1 ZPBP ZSWIM8 ZUP1

Column: pone.0214198.s002.xls-G4_Yellow_vs_Control-Unnamed_3
Caption: **S2 Table**  List of significantly differentially expressed transcripts in the ASD group and in each subgroup compared to the unaffected control group.(XLS)  Click here for additional data file
Genes (225): ACOT1 ACTR1A AGFG1 AIPL1 ALAD ALG8 ANKRD10 ANKRD36 ANKRD39 AR ARL5B ATG4C ATP11B ATP1A3 B3GNT3 BAZ1A BET1L BRD3 C11orf68 C1orf35 C1orf52 C22orf31 CACNA2D2 CAMSAP1 CCDC126 CCDC25 CCNL1 CDH3 CDIN1 CELA3A CHD9 CNKSR3 COMT COPS2 CPLX2 CPSF6 CRAT CSNK1A1 CTTNBP2NL CUL5 CXCL14 CYTH4 DAGLB DCAF12 DDA1 DDAH1 DERL1 DGCR8 DGKK DNAJB6 DNAJB9 DNASE2B DPYSL5 DR1 EFCAB14 EGLN2 ELL2 ENSA EPS15 ERF ERN1 FAM133B FAM222B FCGRT FJX1 FKRP FLNC FLOT2 GAPVD1 GFI1B GLS GNG2 GNRH1 GOLGA4 GRIA2 GTF3C4 HAPSTR1 HCFC1 HCST HELZ ICE1 ID3 IGF2BP1 IGFBP5 IGSF8 IP6K1 KANK1 KBTBD7 KIFBP KIFC2 KLB KPNA6 KYNU LFNG LIFR LIMS1 LMAN1 LOC728743 MAD2L1BP MAMDC2 MAN1A2 MARF1 MARK3 MDM4 MECP2 MMP19 MPI MPZL1 MRPL38 MUS81 MYB MYEF2 NAA35 NDUFB2 NECTIN1 NEK7 NEURL1B NKTR NMT1 OCA2 ODR4 OPN3 OTUD7B PAQR8 PCNX1 PCYT1A PDIA5 PELI1 PHKG2 PIP5K1A PKNOX2 PLPBP PLPP5 POC1B POLR1A POR POU3F4 PPM1L PPOX PPP1R11 PPP2R5E PPT2 PRH1 PRPF40A PTPN3 PTPN9 RAB27A RAB2B RAB8A RBBP6 RBM33 RBM39 RBM4 RCC1 RHOB RNF139 RNF19A RNF32 RPS25 RPS4Y1 RPS8 RRP15 RUFY2 SAFB2 SEC11A SEC14L2 SECISBP2 SEMA4D SERAC1 SIPA1L1 SLC20A2 SLC25A35 SLC40A1 SLC7A8 SMKR1 SNAI1 SNX5 SOD2 SPATA12 SPCS3 SRGAP2C SRP72 SRPRA SRSF11 SRSF5 SSR2 STIM2 STIMATE STK33 STK38L SYNCRIP SYT13 TAF1B TAS2R20 TASOR2 TBKBP1 TEKTIP1 TESMIN TIMM22 TM9SF3 TMCC2 TMED5 TMEM248 TMEM50A TNPO2 TOR1A TPPP TRAF6 TSSK4 UBFD1 UBQLN4 UBR2 UCK1 USP7 VPS13C VPS36 WTAP YPEL2 YPEL4 ZKSCAN5 ZNF207 ZNF331 ZNF623 ZNF691 ZRANB2

Column: pone.0214198.s002.xls-G4_Yellow_vs_Control-Unnamed_10
Caption: **S2 Table**  List of significantly differentially expressed transcripts in the ASD group and in each subgroup compared to the unaffected control group.(XLS)  Click here for additional data file
Genes (189): ACTR1A AIPL1 ALAD ALG8 ANKRD10 ANKRD12 ANKRD39 ATG4C ATP11B ATP1A3 B3GNT3 BAZ1A BET1L C11orf68 C1orf52 C22orf31 CACNA2D2 CAMSAP1 CCDC126 CCDC25 CCNL1 CDIN1 CELA3A CHD9 CNKSR3 COPS2 CPLX2 CRAT CSNK1A1 CTAGE4 CTTNBP2NL CUL5 CYTH4 DAGLB DDA1 DDAH1 DNAJB6 DNAJB9 DNASE2B DPYSL5 DR1 EIF2S3 ELL2 ENSA EPS15 ERF ERN1 FAM222B FCGRT FKRP FLNC GFI1B GLS GNG2 GNRH1 GOLGA4 GRIA2 HCFC1 HCST HELZ HSPA4 ICE1 ID3 IGF2BP1 IGFBP5 IGSF8 IP6K1 KANK1 KBTBD2 KBTBD7 KIFBP KIFC2 KLB KPNA6 KYNU LFNG LIFR LIMS1 LMAN1 MAD2L1BP MAMDC2 MARF1 MARK3 MECP2 MMP19 MPHOSPH8 MPI MPZL1 MRPL38 MUS81 MYB MYEF2 NAA35 NDUFB2 NECTIN1 NEK7 NKTR NMT1 OCA2 ODR4 OPN3 PAQR8 PCNX1 PCYT1A PDIA5 PELI1 PHKG2 PIP5K1A PKNOX2 PLPBP PLPP5 POLR1A POR POU3F4 PPM1L PPOX PPP1R11 PRPF40A PTPN3 PTPN9 RAB27A RAB2B RAB8A RBBP6 RBM33 RBM39 RGS5 RNF139 RNF19A RNF32 RPS25 RPS4Y1 RPS8 RRP15 RUFY2 SAFB2 SEC11A SECISBP2 SEMA4D SERAC1 SFPQ SLC25A35 SLC40A1 SLC7A8 SNAI1 SNX5 SOD2 SPATA12 SRGAP2C SRP72 SRSF11 SRSF5 SSR2 STIMATE STK33 STK38L SYNCRIP SYT13 TAF1B TAS2R20 TBKBP1 TESMIN TIMM22 TMCC2 TMED5 TMEM248 TNPO2 TOR1A TPPP TRAF6 TSSK4 UBFD1 UBQLN4 UBR2 UCK1 USP7 VPS13C VPS36 WDR77 WTAP YPEL2 YPEL4 ZCCHC7 ZKSCAN5 ZNF207 ZNF331 ZNF623 ZNF691 ZRANB2

Column: pone.0214198.s002.xls-G4_Yellow_vs_Control-Unnamed_13
Caption: **S2 Table**  List of significantly differentially expressed transcripts in the ASD group and in each subgroup compared to the unaffected control group.(XLS)  Click here for additional data file
Genes (198): ACTR1A AIPL1 ALAD ALG8 ANKRD10 ANKRD12 ANKRD36 ANKRD39 ATG4C ATP11B ATP1A3 ATPAF1 B3GNT3 BAZ1A BET1L C11orf68 C1orf52 C22orf31 CACNA2D2 CAMSAP1 CCDC126 CCDC25 CCNL1 CDH3 CDIN1 CELA3A CHD9 CNKSR3 COPS2 CPLX2 CRAT CSNK1A1 CTAGE4 CTTNBP2NL CUL5 CYTH4 DAGLB DDA1 DDAH1 DNAJB6 DNAJB9 DNASE2B DPH1 DPYSL5 DR1 EGLN2 EIF2S3 ELL2 ENSA EPS15 ERF ERN1 FAM133B FAM222B FCGRT FKRP FLNC GFI1B GLS GNG2 GNRH1 GOLGA4 GRIA2 HCFC1 HCST HELZ HSPA4 ICE1 ID3 IGF2BP1 IGFBP5 IGSF8 IP6K1 KANK1 KBTBD2 KBTBD7 KIFBP KIFC2 KLB KPNA6 KYNU LFNG LIFR LIMS1 LMAN1 MAD2L1BP MAMDC2 MARF1 MARK3 MECP2 MMP19 MPHOSPH8 MPI MPZL1 MRPL38 MUS81 MYB MYEF2 NAA35 NDUFB2 NECTIN1 NEK7 NKTR NMT1 OCA2 ODR4 OPN3 PAQR8 PCNX1 PCYT1A PDIA5 PELI1 PHKG2 PIP5K1A PKNOX2 PLPBP PLPP5 POC1B POLR1A POR POU3F4 PPM1L PPOX PPP1R11 PRPF40A PTPN3 PTPN9 RAB27A RAB2B RAB8A RBBP6 RBM33 RBM39 RCC1 RGS5 RNF19A RNF32 RPS25 RPS4Y1 RPS8 RRP15 RUFY2 SAFB2 SEC11A SEC14L2 SECISBP2 SEMA4D SERAC1 SFPQ SIPA1L1 SLC25A35 SLC40A1 SLC7A8 SNAI1 SNX5 SOD2 SPATA12 SRGAP2C SRP72 SRSF11 SRSF5 SSR2 STIMATE STK33 STK38L SYNCRIP SYT13 TAF1B TBKBP1 TESMIN TIMM22 TMCC2 TMED5 TMEM248 TNPO2 TOR1A TPPP TRAF6 TSSK4 UBFD1 UBQLN4 UBR2 UCK1 USP7 VPS13C VPS36 WDR77 WTAP YPEL2 YPEL4 ZCCHC7 ZKSCAN5 ZNF207 ZNF331 ZNF623 ZNF691 ZNF775 ZRANB2

Column: pone.0214198.s003.xls-S3_Table-Unnamed_2
Caption: **S3 Table**  Significantly differentially expressed genes in each subgroup that were associated with the IPA categories “developmental disorder” and “neurological disease”.(XLS)  Click here for additional data file
Genes (70): AGK AIPL1 ALAD ALG13 ALG8 ANGPTL3 AR ARID1A ARSA ATP1A3 CASP10 CDH3 CDIN1 COG5 CTSA EFTUD2 ERF FAH FECH FKRP FLNC FLOT2 GNAS GNB1 GNB5 GNRH1 GUSB HCFC1 HGSNAT HIVEP2 HNRNPU KAT6A KIF2A KIFBP KYNU LFNG MAOA MECP2 MMACHC MPDU1 MPI NADK2 NECTIN1 NF2 OCA2 PCYT1A PHKB PHKG2 POC1B POLR1A POR RAB27A RPS6KA3 RTN4 SERAC1 SLC27A4 SLC40A1 SMC3 SOD2 SPTAN1 TARDBP TBC1D20 TCF4 THRB TSPAN12 TUBB2B TYRP1 VMA12 ZMYND11 ZNF711
